Paper: PMC11310369
Source: Rummagene, which extracts columns of genes from supplementary tables. Genes are given as human symbols even where the study used another organism, and not in the table's order.

Column: fonc-14-1433874.nxml-Table_1-Gene
Genes (7): VCAN, LOX, GPX3, CTHRC1, GJA1, GAPDH, RGS2

Column: Table_1.xlsx-Sheet4-AADAT
Genes (1132): MPC1L, MGARP, GARS1, SUCLG1, MTX3, PTRH1, SLC25A40, FMC1, PRELID3B, MPV17L2, ATP5F1A, MRPS27, BOLA3, MTG1, NSUN2, BBC3, SARS2, NDUFS5, HMGCS2, MCEE, SOD1, CCDC51, CISD3, SLC25A35, SIRT4, NDUFA12, GLDC, MRPL30, COX18, ATP5F1E, DHRS2, LDHAL6B, ACOT2, C2orf69, LETMD1, TXN2, RECQL4, OXR1, ACSM1, VPS13D, TMEM143, ABCD3, ACLY, SLC25A52, OGG1, PCCB, PHB2, MRPL51, HSDL2, SLC25A14, OXA1L, MRPL14, ABAT, AFG1L, MRPS10, PEX11B, IMMT, NT5DC2, RMDN1, HINT1, CRYZ, CA5A, UQCRH, COX11, DNM1L, COX7C, FAM185A, FUNDC2, BPHL, MIEF2, NT5M, FDPS, PDF, AHCYL1, COQ2, SLC25A46, METTL4, GOT2, IBA57, DECR1, COX5B, PRDX6, COQ10A, ACAD11, ALKBH7, ELAC2, MRPL47, MTO1, MRPL36, RARS2, ACOT11, MRPS9, RBFA, MARCHF5, PET117, SUCLG2, NDUFA3, SDHD, AKR7A2, HCCS, NDUFA8, FKBP8, NIF3L1, FH, MRM2, ACADSB, ATP5PO, ABCB7, AKAP10, CYP27A1, MRPL38, FOXRED1, SUPV3L1, PNPT1, SPIRE1, FLAD1, MRPL43, ACSM2A, NDUFA13, SND1, HSDL1, COA8, XPNPEP3, ACSM5, FAHD1, GPD2, PTPMT1, TACO1, CHCHD5, MARS2, NDUFS6, PRKACA, REXO2, OGDHL, MFN2, TRNT1, NRDC, TIMM21, NUDT19, NDUFAF6, RPUSD4, C5orf63, ACAT1, ACADS, FABP1, GOLPH3, ACCS, TIMM8A, BAD, ME3, COQ4, METTL8, UQCR11, SUOX, ECI2, COX6B2, LYRM9, SLC25A11, HSD17B10, NDUFAF7, HSD17B4, PRDX3, TIMM50, CMPK2, DAP3, ATP5MG, HOGA1, GRPEL1, MAOB, DBT, TRUB2, COMTD1, SCO2, SLC25A39, DHODH, POLQ, AGPAT4, APOO, MTRES1, SLC25A43, GSTZ1, TTC19, SDHAF1, SFXN1, MRPS30, DUT, HEBP1, SLC25A48, ME2, HTATIP2, CLPP, SLC25A25, NIPSNAP3B, SLC8B1, SAMM50, ALDH1L2, GTPBP3, MRPL42, RTN4IP1, CSKMT, FTMT, SELENOO, COX8C, HARS2, GTPBP10, ATP5MF-PTCD1, ARMC10, NLN, FDX1, MICU3, SLC25A29, NDUFB11, MRPL45, HADHA, NIT1, AIFM3, SIRT5, TK2, MIPEP, ALAS1, PARL, CLYBL, CMC2, AURKAIP1, ACADVL, MTRF1, SLC25A23, TFAM, PPM1K, MICU1, NSUN3, MTRF1L, HIBADH, TSPO, MRPS18B, NMNAT3, BCKDK, GHITM, NADK2, SQOR, ATP5PF, MT-ND3, ADCY10, MT-CO3, ATP5MC2, ABCB6, TIMM13, UQCC4, MT-ND4, TRMU, COQ8A, FDXR, CRY1, MTERF4, COA1, ARG2, CPT1C, OXCT1, CROT, YME1L1, FARS2, TOP3A, SLC25A42, CYP24A1, MRRF, OXNAD1, TSTD1, TIMM10, VDAC1, OGDH, MCAT, NDUFB7, BCKDHB, IDH2, SLC25A12, ECHS1, ACSL1, METTL15, MRPL20, GUK1, POLB, ISCA2, CYB5B, CYCS, ARMCX3, CDK5RAP1, ATP5MK, NSUN4, UQCC3, ALDH7A1, MICOS13, GLS, SCP2, ALDH3A2, UNG, CBR4, PHYH, MIMS2, MRPL40, DELE1, ERAL1, MRPS11, TOP1MT, SMIM8, SUCLA2, SLC25A30, SLC25A34, PUS1, NDUFV3, NDUFAB1, ACOT13, TDRKH, PRSS35, LARS2, NOCT, BOLA1, TIMM17A, PYURF, YRDC, UQCRQ, MRPL10, HAO2, RIDA, GPAT2, MTERF3, ATAD1, COA5, MRPL24, TST, SPATA20, HADH, PRDX5, CPT1A, SSBP1, PINK1, PC, FASTKD1, KARS1, SIRT3, COX6A1, FASTKD5, MRM3, SDHC, MPC1, GCDH, GFER, ADCK5, NDUFA6, SPRYD4, BCL2L11, RAB24, SPATA19, DMAC2L, VDAC3, ECSIT, MRPS22, NDUFB1, TIMMDC1, MRPL11, TOMM7, ACACB, ETFRF1, D2HGDH, SPR, BCL2L2, C8orf82, RPUSD3, MT-ND5, DLST, ADCK1, ATP23, SPTLC2, MT-CO1, GSR, TOMM34, CBR3, CHDH, ACOT9, STAR, AGK, PRODH, SFXN5, COX10, LETM1, PNKD, AASS, VARS2, DTYMK, MTFMT, TRMT61B, SLC25A5, SLC25A4, LYRM4, PRELID2, ATP5ME, BDH1, MISO1, FASTK, L2HGDH, RNASEH1, NDUFS2, ATP5PB, GPX1, MYO19, BCAT2, MRPL28, OXSM, GLYAT, LYRM7, NFU1, SLC25A6, LDHB, MRPS25, TIMM8B, DBI, ATAD3B, NFS1, VWA8, ETFB, DMPK, TRIT1, MTARC2, COX6C, NDUFA11, TEFM, MRPS2, MRPS17, HIGD2A, CYP27B1, MECR, DNAJC4, PPA2, SCO1, PANK2, BAX, NDUFA1, ACSM4, LYRM2, MRPL52, RDH14, MRPL17, SLC25A37, BCS1L, PLGRKT, COA4, DARS2, TRIAP1, PDK3, MRM1, SFXN3, LONP1, COX14, STARD7, BAK1, TMEM126B, CLPB, COX4I1, HPDL, SLC25A36, SLC25A53, MRPL54, MTERF2, BCKDHA, MSRB3, ALDH1B1, ARMCX1, COA6, NDUFB5, MSRB2, STOML2, CHCHD7, KGD4, COQ6, BCL2, HAGH, LIAS, SMDT1, PUSL1, SDSL, ACSF2, MMAB, MRPS5, MRPS23, DHRS7B, CCDC127, PGAM5, MPC2, MGST1, PXMP2, PRODH2, SLC25A51, ALKBH1, NDUFS3, COASY, POLRMT, MTARC1, NDUFB10, SDHAF4, SLC25A27, GSTK1, PTCD1, LYPLAL1, PYCR1, MGME1, TMEM126A, TMEM65, MT-CO2, DNAJC19, FAM162A, OMA1, ABCB8, MTIF3, PITRM1, NT5DC3, TRAP1, DNAJC11, CHCHD10, MRPL33, CRAT, AKR1B10, MPV17L, MRPL46, COX6B1, TXNRD2, NDUFA9, PPTC7, COA3, ATP5F1D, TMEM186, ACADL, QTRT1, VDAC2, MRPL39, HIBCH, TOMM20L, THEM5, PDE2A, MRPL35, ARMCX6, MRPL50, FKBP10, TIMM9, FASN, MUTYH, MT-ND2, ECHDC3, NUDT13, DNAJC15, MT-CYB, PDP1, MTX1, HSPE1, MTG2, CLPX, HMGCL, SLC25A26, APEX1, PLPBP, MMAA, MTFP1, CHCHD6, NIPSNAP3A, AGMAT, PAM16, ETHE1, SLC25A15, MSRA, CYP11A1, POLG2, PICK1, GRSF1, TMEM14C, PRKN, ETFDH, MCU, ACSS3, TRMT2B, PTGR3, RFK, PNPLA8, CHCHD1, ABCD2, USP30, ECHDC1, CCDC90B, GLRX2, GLOD4, BNIP3, CASP9, METTL5, TMLHE, THG1L, ARL2, CPT1B, CAT, RCC1L, ADHFE1, TOMM6, DMAC2, COQ10B, MRPS16, DHX30, TRMT1, ALDH5A1, GLYCTK, SETD9, ACADM, CASP3, COX5A, ASPNAT, NDUFS8, NUBPL, STOM, MRPL18, GCAT, MIGA2, TSFM, MAOA, PLD6, MMADHC, COX17, MTHFD2, NUDT2, NUDT5, ARF5, C1QBP, UQCRFS1, TOMM40, SLC25A21, NAGS, EARS2, ATP5MJ, RMDN3, CHCHD3, PDK2, PLSCR3, NDUFA5, DCAKD, TMEM11, ISCA1, TRMT5, SHMT2, MRPS31, FASTKD4, MMUT, MRPL9, ABCB10, NDUFC1, METAP1D, MTERF1, KMO, NBR1, GATB, CMC4, MRPL15, ANGEL2, AUH, NLRX1, FBXL4, GTPBP6, SLC25A33, AMT, MALSU1, MIEF1, SFXN4, COX19, PTCD2, AK2, SLC25A18, ATP5MC3, CHCHD4, GUF1, HSD17B8, ADCK2, MRPS6, NDUFB9, PDHA2, PDSS2, DMAC1, COQ5, SLC25A31, ECHDC2, AGXT, ACACA, ACP6, CKMT2, MTFR1L, MCRIP2, MRPL44, DIABLO, ACSF3, UQCC2, EPHX2, SLC25A3, MLYCD, MRPL2, SLC25A41, MRPL27, NEU4, MRPL12, MTHFS, MICOS10, ANTKMT, BIK, SPHK2, BCO2, ACAA1, PDK4, NDUFAF4, MTFR1, NDUFB8, SERHL2, SDHA, MRPL57, EHHADH, MTX2, MRPL1, AIFM1, COQ8B, NOA1, MT-ND1, WARS2, PRDX4, AK4, FUNDC1, ACAA2, LDHD, KYAT3, SLC25A10, GFM2, C6orf136, CHCHD2, GPAM, DLD, C15orf61, MTPAP, OCIAD2, ALDH18A1, UQCC1, MCCC2, NAXD, GFM1, DDX28, HTD2, SLC25A13, ISOC2, SPHKAP, CRLS1, NDUFA2, AK3, EXOG, MRPS18C, MRPL32, STYXL1, TMEM177, ACSL6, MRPS21, MUL1, MCUR1, BNIP3L, COX7B2, FASTKD3, CISD1, CPS1, MIMS1, COX8A, SERAC1, HDHD3, TIMM44, GCSH, MRPL3, IDH3A, AGXT2, DNAJC28, PRXL2A, PPOX, SPG7, COX4I2, ALDH4A1, GLS2, ABHD10, CYC1, CPT2, MIGA1, COA7, UQCRB, OXLD1, MRS2, DGUOK, ACSM3, ATP5IF1, NIT2, HSPD1, SLC25A45, PAICS, DNA2, APOOL, ABCD1, MT-ATP6, TIMM23, OSGEPL1, COX7A2, SUGCT, FECH, TARS2, QDPR, RHOT2, DUS2, AIFM2, SLC25A20, MRPS28, ALDH2, FHIT, ETFA, QRSL1, HTRA2, GPT2, NDUFB3, GATC, CYP11B1, MOCS1, DNAJA3, PDHB, NDUFS4, TOMM5, LIPT2, FAHD2A, MRPL23, ALAS2, NUDT9, NDUFAF8, MCCD1, HINT2, MRPL13, OTC, TOMM22, FPGS, MFN1, MRPS26, NDUFB2, PCBD2, MTHFD2L, NDUFAF1, FASTKD2, NME4, SLC25A44, COQ9, HIGD1A, PPIF, COX7B, COX6A2, COX15, IDH3B, MTFR2, BCL2L13, SFXN2, ATPAF2, DNAJC30, GLUD2, CPOX, RHOT1, ABCA9, SARDH, ATP5MC1, ACOT7, OXCT2, PDK1, AKAP1, CEP89, TOMM40L, HDHD5, CYP11B2, MRPL22, PCK2, FIS1, PMPCA, YBEY, SDHAF3, IARS2, COX7A1, TIMM29, NME3, MRPL21, MCUB, GRPEL2, SLIRP, MRPS33, RTL10, MTHFD1L, MRPS7, UQCR10, NME6, SYNJ2BP, PRIMPOL, FTH1, MFF, TUFM, MACROD1, NIPSNAP2, PRDX2, PRELID3A, CS, OAT, SLC25A38, THNSL1, MRPS15, GATM, PTRH2, EFHD1, PISD, RDH13, PIGBOS1, GDAP1, LYPLA1, NAXE, TFB1M, RAB5IF, MCCC1, AMACR, DGLUCY, MICU2, DCXR, ATP5PD, LRPPRC, PRELID1, MRPS35, MYG1, ACAD9, MRPS24, NDUFV2, SURF1, ISCU, MRPL34, TIMM22, AGPAT5, IFI27, AARS2, BCL2A1, TMEM205, TIMM17B, TFB2M, IMMP1L, GATD3, UCP2, LYRM1, OCIAD1, ALDH6A1, ACOD1, OSBPL1A, DLAT, PYCR2, NDUFS7, PABPC5, NDUFC2, ECI1, NDUFV1, ECH1, PET100, NUDT6, SLC30A9, NDUFB6, MAVS, LIPT1, UCP3, MPST, COQ7, MRPL41, COXFA4, ALDH9A1, PTGES2, GLRX5, CMC1, GRHPR, NDUFS1, ETFBKMT, LETM2, OPA1, HSPA9, NDUFA7, ACAD10, SLC25A28, COX16, ATAD3A, NARS2, CKMT1A, FXN, PDSS1, MRPL58, MRPL53, MTIF2, IVD, ALDH1L1, UCP1, TXNRD1, MRPL37, MRPS34, HEMK1, TIMM10B, STX17, YARS2, MIX23, COX7A2L, NTHL1, TIMCC, DNLZ, NUDT8, POLG, ROMO1, NGRN, PIF1, UQCRC2, DHTKD1, SLC25A16, MTCH1, ATPSCKMT, ATP5MF, ATP5F1B, PARS2, MT-ND4L, PMPCB, MRPL4, SLC25A19, CA5B, SDR39U1, SLC25A1, TOMM20, IMMP2L, CHPT1, NDUFA10, NIPSNAP1, COQ3, TRMT10C, HINT3, SDHB, NDUFAF5, DMGDH, MAIP1, ATPAF1, MCL1, LIG3, MDH2, CASP8, METTL17, GLUD1, PCCA, MT-ATP8, CKMT1B, SLC25A22, PRORP, ACSM2B, MRPL49, OPA3, TAMM41, BLOC1S1, COX20, MT-ND6, PDHX, MRPS12, DHRS1, ENDOG, MTRFR, BCL2L1, SEPTIN4, TWNK, PMAIP1, HSCB, NDUFB4, HADHB, NDUFAF3, IDH3G, PREPL, BID, SDHAF2, AFG3L2, MRPL48, IDI1, LAP3, SLC25A24, MRPL16, LACTB, LACTB2, CARS2, COMT, RMND1, MPV17, IDE, PARK7, BCL2L10, ATP5F1C, MGST3, TOMM70, NDUFAF2, NNT, TMEM70, PDP2, ACSS1, RSAD1, THEM4, PDHA1, ARMCX2, SNAP29, PHB1, GPX4, MRPL19, MRPL55, FDX2, TCAIM, SOD2, ACO2, SLC25A32, PDPR, SLC25A47, ACAD8, PTCD3, BOK, PXMP4, PGS1, DHRS4, PDE12, COXFA4L3, MRPS14, PNPO, MTCH2, POLDIP2, ABHD11, MRPS18A, CYB5R3, UQCRC1, EXD2, SMIM20, RPIA, GADD45GIP1

Column: Table_2.xlsx-Supplementary_Table_1-M1
Genes (16): EFHD2, FAM241A, TMEM267, PINK1, IGHMBP2, PTGER2, CRIPT, ADAM8, MYO1F, LIN7C, QRICH1, ARSK, SH2B2, ATG4D, PRDX2, SOAT1

Column: Table_2.xlsx-Supplementary_Table_1-M2
Genes (17): ACSS1, LYPLAL1, MAF, ENO2, FGD2, RAB10, SLC35A1, HAUS2, CBX6, COMT, FAM135A, HMGN3, ZNF85, SFI1, LCORL, GLO1, OCEL1

Column: Table_2.xlsx-Supplementary_Table_1-merge
Genes (33): ACSS1, SLC35A1, COMT, LCORL, RAB10, CRIPT, HAUS2, TMEM267, FGD2, MAF, QRICH1, HMGN3, PTGER2, SOAT1, CBX6, LIN7C, LYPLAL1, EFHD2, SFI1, ARSK, SH2B2, ZNF85, ATG4D, OCEL1, ADAM8, ENO2, GLO1, PRDX2, MYO1F, PINK1, IGHMBP2, FAM135A, FAM241A
